Paper: PMC9296070 (part 11 of 21)
Source: Rummagene, which extracts columns of genes from supplementary tables. Genes are given as human symbols even where the study used another organism, and not in the table's order.

Column: cd-21-0291_supplementary_table_1_suppst1.xlsx-BrMET019-1-SYMBOL
Caption: Click here for additional data file
Genes (690): SAG, NBAS, ANKRD35, ERICH6B, SERPINA12, STAB2, TM9SF2, DAAM2, SUCO, IL17RA, GFRAL, SEMA5B, REEP5, CARD8, SAGE1, KCNIP3, PTGIS, NRG1, KCNH2, MCPH1, OR6K3, L3MBTL3, TNRC6C, FXYD4, MIB1, MAML2, GPAM, SRL, TRPC5, OVCH2, FBXO6, MCF2L, TBR1, PADI1, ASTN1, LIPI, TAAR9, ST6GALNAC3, HOOK3, LIMK1, OR6Q1, OTOF, MYB, ARID5B, SCN3A, SLC44A1, IL22RA1, NOC3L, MAP3K19, KIF1A, LRRC55, RAD9A, CROCC2, SFRP1, KIAA1671, LTBP1, THAP1, TRABD2B, REXO1, MED13, PGGHG, SCN1A, CDH20, ATOSB, COL4A1, HKDC1, RGS7, CRTAM, POTEM, DNAH7, TNFRSF11A, PKNOX2, NKAPL, CD163, PCDH15, FAM135B, PLXNA2, PTH2R, CSPG4, GPRC6A, CFAP46, CEP170, OTOG, BPIFB1, RNASEH2A, ZFR, ZNF135, KCNJ3, MYH8, CLIP4, SLC4A4, PDE10A, PIK3CA, FMN1, MBOAT4, LBR, MYO16, GDA, RABGAP1, TUBA3C, ADRA1D, COG3, MAP3K20, C1QTNF4, COA8, CYP2F1, LRFN5, PODNL1, POTEJ, MRGPRF, TTC6, TTK, IVD, SLC8A3, RIF1, GREB1, FRY, KLHL33, ING4, KRTAP10-5, CFAP47, SVOP, DOP1B, C12orf76, HJV, MANSC1, USP6, ZEB2, MROH2B, ADAM19, REXO5, CD84, RBP3, TNN, PLXND1, NALCN, NFATC1, MYCBP2, RNFT2, NAV3, MUC2, DYNC1I1, FBXO31, PCBP3, TXNRD3, NEXMIF, ENTPD2, ATRX, WAPL, GPR78, COL7A1, KDM2B, SIAH3, SCN2A, GGT1, TPCN1, ZNF474, ADAM33, LHFPL1, ZBTB7C, RSAD1, POU3F3, REST, BPIFB2, MYH7, LRTM3, PCDH8, PFKFB4, PDZD8, LRRK2, TNNC1, CLTCL1, ABCA13, NLRP7, MTFR1L, MYH6, C1orf198, GABRG1, FBN3, HRG, ZKSCAN3, SAYSD1, MSR1, COL4A2, TMEM31, RECQL4, EPS8L3, COL12A1, XRN2, XIRP2, DYNC2H1, ZNF648, CTPS1, VIPR2, RBM48, RC3H2, NBEA, KLRG1, HEPACAM, SIGLEC8, LCT, DNAH8, ARFGEF3, DLX3, SLC16A14, ITGA4, JCAD, LRRC34, PROSER1, TMEM68, TMEM72, OR11H6, C2orf66, MORC1, LRP1B, CCDC141, EPHB2, COTL1, CDH23, UTP20, BRSK2, SIGLEC9, ARHGEF33, SMARCA1, CCDC102B, ADAM32, MAN1A1, PRKAG2, SFXN4, TTYH1, ERICH3, SBSPON, OR4C13, CRMP1, KRT4, CAPS2, API5, IL33R, CTSE, ZNF682, LRRTM4, REG3G, ROBO4, ENPP3, MAST3, LGSN, RGPD4, CFTR, PAXIP1, ZNF492, PRLR, RELN, TRAF2, SHPRH, NRAP, MMP16, GLI1, CNTN1, VCAN, RNLS, OR4C46, KIF18B, RRBP1, ROCK1, ADAMTS20, TECTA, IRX4, BSG, SLC17A5, LRRIQ1, TOMM70, NES, CACNA1E, KCNH5, OPRM1, CACNA1C, HCRTR2, LINGO2, UBA6, FNBP1, EPHA8, GPR137C, PGM1, SREK1, COL5A1, FSCN1, PLCB2, SLCO2B1, DNAH9, KLHL17, MID2, IRF2BPL, AHRR, OR5T1, OR8K5, HNF1A, TYMS, SYMPK, ANXA11, SMARCA5, EDNRB, UROC1, AGRN, MAP2, KCNJ1, CGB1, CREBBP, DLK1, BTF3L4, SI, GRIN2B, DHRS9, GRIK4, UCK2, ZNF653, ADCY5, PPM1F, DCAF8L1, EEA1, STC1, COL6A5, PXDNL, TENT4B, NTRK1, GJA3, INO80B, NUP210, NRBP2, SLC1A6, ARHGEF11, SLC26A3, SVOPL, AAK1, TUBA4A, RIMKLB, PTK2, DPYSL2, MOCS3, DGKG, PHC3, TRPM8, ZHX1-C8orf76, CCDC6, KIR3DL1, DPP4, CCDC15, SEMG2, COL4A4, HJURP, CEP57L1, MUC5B, ATP1B3, PRB4, TRPS1, MROH9, OSER1, MIDN, PDGFRA, ZSWIM2, HNRNPC, ZNF560, TREM1, CALML5, AREL1, TADA3, DNAI4, MAGEC2, RHD, ADAM7, AFF3, KLHL5, ISM2, SIRPB1, TGFB1, AMMECR1L, FN1, HADHB, TONSL, ZFHX4, ABCG4, KMT2D, CEBPE, TAF1A, PACRG, OR6C65, LSR, PAX4, VWA3B, FHIP1B, OR8K3, SLC22A25, DECR2, SYCP1, RNF133, SERPINE3, IQGAP2, ZMIZ1, PTPRT, TPTE, GBP6, CSNK1A1, ZNF217, CCDC178, KLHDC7A, ITPR3, MUC16, UNC80, ERBB4, EP400, PTPRM, RIPK1, WTAP, SLAIN2, OR5H1, TBC1D8B, OR8H2, DAGLA, ITIH5, TFIP11, COL19A1, SRRM4, PTGIR, IGFN1, NTM, MYBPC1, ZIC5, ANKIB1, ATP5MC3, KIF16B, PTPDC1, DIXDC1, PRND, F11R, PAXBP1, FEZF1, SEMA5A, SLC35F3, FAM47C, SCN8A, COL11A1, DENND1B, MSRB3, BORA, RBM15, KANSL1, INPP4B, OR10K1, ZSWIM3, PRAMEF11, PIK3CD, PTAFR, GBP1, FAT4, ERG, FYB1, GPR83, PCDHGA2, SLC6A15, F13B, FER1L6, ABCG8, MYRIP, SUFU, LAMP5, HTR5A, WDR49, PPP1R26, BHLHE22, TFDP1, MBTPS1, GLUD2, ZSCAN4, KDM4B, GATA6, BRD8, ERO1A, FMN2, CXCR5, CAPN14, ZNF536, ZNF841, TMPRSS3, FDPS, FOXRED1, MPHOSPH8, DCLRE1B, RHBDL3, CHD9, CCNL2, TMEM108, TBX20, HDAC4, POTEG, GLP1R, CDK15, IL36A, DRP2, EYS, PCBP2, FBN2, CIROZ, FAM171B, CNGA3, KLK2, RPTN, AXDND1, CAPN9, DMAC2L, ISLR2, FBXO46, FMNL1, GNA12, ZNF729, GLYAT, PCDH11X, SAMD5, TRIM51, GDF10, GPC2, ARHGAP32, SPANXN4, SORL1, STRN, HDAC9, MEF2C, OR10G8, C4orf33, OR5AS1, TDRD3, PGK2, ENTPD4, QSOX1, TRIM9, TMEM200A, MDGA2, DSG4, ZFP28, CTNND1, ARHGAP18, MAGI3, PIK3AP1, SCN5A, PTH2, MTOR, PARP4, PARD3B, IL5RA, TRPA1, NEK3, DHX36, HOXA13, SLC6A13, CCT6A, TMEM232, UBE4B, MYH9, PLCE1, PCLO, CNTNAP5, LILRB2, PAFAH1B2, AMBRA1, MAPK8IP3, POLR1A, SALL3, GJB5, DCHS1, DCC, UFL1, DGKB, PLCZ1, ZNF98, GIPC3, PRSS41, ACTN2, NLRP2, MACC1, CFAP54, LY6D, SUPV3L1, SFI1, CHD7, GBP4, CABS1, RBM23, KANK4, ELF2, TTN, SIM1, CTNNB1, FGA, MUC4, B4GALNT3, RUNX3, NCAM1, GOT1L1, H2BC5, ADAMTS6, POM121L2, ZNF865, ONECUT2, H4C8, IFI44, NSMAF, C6orf118, ARHGEF17, EZR, NNT, PPFIA2, DNAH10, OR2W3, KCNH3, ZNF804A, KLK6, HOXA4, ERCC6L, OR5H15, AKAP6, SLAMF8, SEL1L2, SLC9B2, MBP, ELFN1, TRIM58, TPH2, MYBPH, CWF19L1, PCDHA1, PLEC, XDH, HSPA12B, DEF8, HTR1D, IPO8, SSX2IP, GSDMD, TMEM88, SASH1, AICDA, COPS7A, SAT2, SLC17A1, SPTB, MPO, PTPRS, RCN1, CD99, ATG4D, POTEC, NOS1, LAMA1, TP53, RIMS1, MAGEB6, WDFY4, DUSP4, TRPC3, MYT1L, EPC1, HECA, ALPK1, OR5D18, OR4N2, GCNT1, ALX1, ARSB, PDLIM1, MUC19, DNAJC1, SLC6A16, PPP1R7, RSRC1, DSG3, SPAG17, TAB1, SLC22A12, PFKFB2, DACT1, DMD, ATM, PWWP3B, ESR1, CXorf66, WASHC5, ST8SIA3, CHRNA6, STARD8, BSX, DNAJC10, CALHM4

Column: cd-21-0291_supplementary_table_1_suppst1.xlsx-BrMET019-1-HGNC_ID
Caption: Click here for additional data file
Genes (691): SLC35F3, SYMPK, PPP1R26, CFAP46, PTPRS, SCN8A, LRFN5, NTM, HJURP, H2BC5, XIRP2, LRRK2, PRB4, RUNX3, MAML2, SVOPL, NUP210, OR5D18, TUBA4A, MEF2C, ISM2, ESR1, POTEG, LINGO2, PIK3CD, GBP1, DGKG, POTEC, MBTPS1, TAAR9, DCLRE1B, BRSK2, SEMG2, RNLS, CWF19L1, HDAC4, ZNF217, IL22RA1, TUBA3C, MAP2, LAMA1, GRIK4, GGT1, OR6Q1, EZR, GBP6, LIPI, SUCO, LBR, TXNRD3, CCDC6, PGM1, SAG, KDM2B, NKAPL, AHRR, DYNC1I1, PWWP3B, TRIM9, NBAS, F11R, FBXO46, TFDP1, PDLIM1, PLCZ1, GLYAT, TRPM8, PTGIS, NEXMIF, PCDH15, ZIC5, BPIFB1, ZNF135, MROH2B, CCDC178, POM121L2, THAP1, SERPINA12, SFRP1, RBM15, FXYD4, MDGA2, PHC3, GDA, ATM, CTNNB1, DEF8, SLC17A1, HOOK3, CAPN14, NNT, GSDMD, EPC1, HOXA4, TECTA, MBP, NCAM1, KRTAP10-5, CD99, PGGHG, C12orf76, TMPRSS3, DSG4, LRRC55, VIPR2, CALML5, SI, PAXBP1, NALCN, SIGLEC8, KIF18B, RGPD4, TMEM68, CRMP1, DNAH10, ERICH3, SCN5A, WAPL, CHD7, GLP1R, MYH9, TYMS, KLHDC7A, COG3, DHRS9, GREB1, GATA6, RPTN, RIMS1, RNASEH2A, REEP5, DECR2, HADHB, NLRP2, TAB1, DNAH8, ZBTB7C, EPS8L3, ARFGEF3, FBXO31, IVD, PADI1, ZSCAN4, MOCS3, TMEM88, DENND1B, COL4A4, PLXND1, ARSB, SCN2A, BSX, GDF10, HDAC9, CFAP47, TRAF2, IRF2BPL, XDH, OR6C65, FAM171B, IPO8, NAV3, ATRX, DMD, ITIH5, MYCBP2, NRBP2, SAGE1, BPIFB2, TRABD2B, RAD9A, QSOX1, TMEM108, ZNF841, UFL1, OR5AS1, LRP1B, TNNC1, PTPDC1, CXCR5, POLR1A, GCNT1, TONSL, PFKFB4, PODNL1, PDE10A, PAXIP1, ZNF729, ZNF536, BORA, ADAM32, RIPK1, ATOSB, MMP16, ZNF648, TTC6, KCNJ3, CALHM4, RGS7, UBE4B, AXDND1, AICDA, PRAMEF11, MACC1, NFATC1, FMN1, DACT1, OR11H6, DNAJC10, REXO1, PCDHGA2, COL4A2, MYH8, ABCA13, ELF2, RABGAP1, SAT2, RBM23, ASTN1, SBSPON, POU3F3, IL17RA, MAPK8IP3, CROCC2, POTEM, KIF16B, SERPINE3, TNN, CLIP4, KCNJ1, SPTB, H4C8, ELFN1, TTK, ERICH6B, TP53, NRG1, SYCP1, KLHL5, CD84, GOT1L1, PCBP3, KMT2D, HECA, MIB1, RBM48, KANSL1, FYB1, SLC44A1, GBP4, PDZD8, B4GALNT3, DOP1B, MANSC1, VWA3B, PARP4, PLCB2, NRAP, SIAH3, ITPR3, KCNIP3, DHX36, ZNF865, COL11A1, RCN1, DYNC2H1, ONECUT2, TMEM72, ANXA11, CAPN9, FER1L6, SEL1L2, MORC1, MYBPH, PCDHA1, CRTAM, GPRC6A, GPR78, OR8H2, CACNA1E, ZKSCAN3, EEA1, ADAM19, FGA, ARHGEF33, KLK6, SLC6A15, SASH1, SPANXN4, CARD8, CHD9, MYO16, PIK3AP1, CSPG4, FSCN1, TPH2, RC3H2, DLX3, USP6, ZEB2, CCDC141, ANKIB1, GPC2, OR4C46, HEPACAM, MTOR, NTRK1, PRKAG2, WTAP, CCNL2, OVCH2, COTL1, TNFRSF11A, DNAH9, PACRG, DNAI4, LRRTM4, REXO5, SCN1A, COL6A5, PTPRT, RELN, OR5H1, ARHGAP18, TTYH1, PTH2, KIR3DL1, RIF1, CAPS2, CFAP54, TRPC5, TREM1, ZNF492, REG3G, UROC1, FAM47C, LCT, HTR5A, DLK1, FRY, SLC9B2, TFIP11, TRPC3, ST8SIA3, MAN1A1, CYP2F1, IFI44, TGFB1, PFKFB2, WASHC5, SLC26A3, ERCC6L, HTR1D, TRPA1, TTN, PLXNA2, COL4A1, EP400, GNA12, DRP2, PPFIA2, OR10G8, ADAM33, MROH9, GLI1, KANK4, RNF133, CTSE, SLC4A4, TPCN1, PROSER1, PTH2R, INO80B, HNRNPC, SAMD5, MPHOSPH8, SREK1, MCF2L, SUPV3L1, RRBP1, SLC22A12, HKDC1, ANKRD35, DPP4, CGB1, MSR1, OR6K3, DCAF8L1, MBOAT4, ZNF682, SSX2IP, PTGIR, GIPC3, RNFT2, NEK3, PTK2, SAYSD1, STC1, NOC3L, COA8, OSER1, DNAJC1, API5, MAGEC2, PIK3CA, MIDN, AFF3, CTPS1, DAAM2, DAGLA, MUC16, CEP170, SHPRH, ROCK1, ADAMTS20, STRN, JCAD, STAB2, FBN2, TOMM70, MCPH1, SLAIN2, ZFR, TADA3, AAK1, SIRPB1, ERO1A, FBN3, IRX4, DCC, IGFN1, MRGPRF, MED13, RHBDL3, WDR49, AKAP6, ZNF98, TRIM51, AMMECR1L, MPO, ZNF804A, CHRNA6, KCNH5, CD163, FDPS, HCRTR2, ACTN2, GJA3, F13B, ARHGEF11, SEMA5B, ALPK1, KCNH2, CTNND1, OR8K5, SFI1, CFTR, C1QTNF4, LY6D, PRSS41, POTEJ, PLCE1, ENTPD2, ABCG8, SIGLEC9, TPTE, ADAMTS6, SLC6A13, NES, ST6GALNAC3, DUSP4, CXorf66, DNAH7, CIROZ, HNF1A, SLC1A6, ZSWIM2, KLK2, IL33R, LIMK1, ARHGAP32, GLUD2, GABRG1, PCLO, TMEM31, SIM1, PCDH11X, MYB, SMARCA1, PCBP2, TBX20, MUC2, BRD8, DPYSL2, C2orf66, EPHA8, KIF1A, MID2, IL36A, MAST3, TMEM200A, NLRP7, IQGAP2, NOS1, CEP57L1, LILRB2, DSG3, TRPS1, CLTCL1, FHIP1B, OTOF, FMN2, ATP1B3, GPAM, SLC6A16, TENT4B, HSPA12B, GRIN2B, TMEM232, SMARCA5, PPP1R7, ADAM7, PRLR, C4orf33, CNGA3, ARHGEF17, ADCY5, PGK2, GPR137C, PXDNL, ATG4D, ZFHX4, COL5A1, MYH6, BHLHE22, KCNH3, ZFP28, OPRM1, SFXN4, LRRC34, CDH20, FEZF1, FNBP1, SPAG17, MAP3K19, GFRAL, KIAA1671, HJV, VCAN, CABS1, ZMIZ1, STARD8, PTAFR, CDH23, ARID5B, LRRIQ1, RSAD1, ENPP3, FAT4, MUC4, ERG, RSRC1, FN1, IL5RA, CNTNAP5, FOXRED1, DIXDC1, SLC8A3, SRRM4, WDFY4, MAGEB6, EPHB2, SEMA5A, PARD3B, UCK2, KLHL33, OR4C13, INPP4B, OR2W3, C6orf118, LSR, LAMP5, CEBPE, LTBP1, CBLIF, CACNA1C, ING4, PCDH8, DCHS1, SCN3A, SLC22A25, MYBPC1, LGSN, UBA6, EDNRB, HRG, MUC5B, COL12A1, ZNF560, PPM1F, ZHX1-C8orf76, CCDC15, MAGI3, KLRG1, TBC1D8B, FBXO6, OR5H15, ATP5MC3, TNRC6C, ROBO4, GJB5, RECQL4, OR10K1, CCDC102B, DMAC2L, SRL, ADRA1D, AREL1, UTP20, PAFAH1B2, AMBRA1, ZNF474, UNC80, TBR1, MYH7, PLEC, CNTN1, BTF3L4, NSMAF, TRIM58, SUFU, OR4N2, HOXA13, PKNOX2, RHD, ZNF653, LRTM3, PDGFRA, ITGA4, SVOP, EYS, RBP3, KLHL17, ISLR2, MTFR1L, TAF1A, MYRIP, TM9SF2, BSG, CCT6A, ALX1, GPR83, KRT4, MAP3K20, ZSWIM3, OR5T1, XRN2, C1orf198, COL19A1, ERBB4, SLCO2B1, CSNK1A1, CREBBP, L3MBTL3, FMNL1, AGRN, FAM135B, SALL3, PAX4, PRND, ABCG4, SORL1, CDK15, DGKB, ENTPD4, NBEA, LHFPL1, OR8K3, REST, SLC17A5, MYT1L, PTPRM, TDRD3, COPS7A, OTOG, MUC19, KDM4B, COL7A1, SLC16A14, SLAMF8, MSRB3, RIMKLB

Column: cd-21-0291_supplementary_table_1_suppst1.xlsx-BrMET019-2-SYMBOL
Caption: Click here for additional data file
Genes (687): SYCP1, KIAA1671, SLC22A25, ATM, MAP2, FOXRED1, TTK, PIK3AP1, SCN2A, STRN, GPR137C, RUNX3, SFRP1, KDM4B, NFATC1, VIPR2, NSMAF, MBP, FBXO46, PCDH15, QSOX1, ZNF841, MROH2B, HRG, PADI1, KIF18B, XIRP2, PODNL1, AMBRA1, RIMKLB, CLTCL1, DRP2, CCDC141, PLXNA2, OR5AS1, OR11H6, PGGHG, DLX3, CEP57L1, RELN, SVOPL, TRPC5, ROBO4, AKAP6, ZNF217, PRKAG2, SUPV3L1, COL11A1, MMP16, SRRM4, FEZF1, DMAC2L, SAMD5, PKNOX2, MUC5B, ZSCAN4, LRTM3, TNFRSF11A, F11R, FBXO31, CCDC15, FDPS, CAPN9, OVCH2, MAP3K20, NLRP2, DAGLA, ST6GALNAC3, API5, HCRTR2, KIR3DL1, TFDP1, PRAMEF11, OR4C46, LCT, TBP, GABRG1, GLYAT, SCN5A, INPP4B, ADAM19, NEK3, NTRK1, NUP210, DNAI4, WDR49, PAXBP1, RSAD1, DCHS1, TXNRD3, FNBP1, DENND1B, KLRG1, TM9SF2, PDE10A, GJA3, TONSL, CNTNAP5, CREBBP, ARHGEF33, REEP5, ELF2, CALHM4, SLC9B2, CNTN1, SBSPON, GPR83, LSR, MYH8, FAM171B, ADAM7, PIK3CD, SAG, IL17RA, SREK1, ISLR2, OR5D18, KRTAP10-5, MMP26, CAPS2, ZNF653, MAST3, CDH20, TTC6, ZNF865, FMN2, OR6K3, AHRR, KCNH3, PCLO, GDF10, KLHL33, MOCS3, SLC22A12, PARP4, HTR5A, IQGAP2, AAK1, OTOG, ROCK1, OR8H2, MACC1, PLCZ1, PHC3, HJV, NALCN, RECQL4, MID2, SAGE1, PACRG, MYBPC1, IL5RA, RNF133, POU3F3, MAGEB6, FN1, ARFGEF3, RNFT2, SCN1A, KANK4, CIROZ, GREB1, SCN8A, MYRIP, ST8SIA3, POM121L2, FAM135B, SEL1L2, OR6Q1, EPHB2, CFAP47, UNC80, MUC4, PTPRS, NRAP, NOC3L, MRGPRF, ATRX, GPR78, SUCO, ZSWIM3, POLR1A, MUC19, TRPM8, AHNAK2, UBE4B, GJB5, TRPC3, RC3H2, TNRC6C, L3MBTL3, EPHA8, USP6, ERICH3, B4GALNT3, CFAP46, GPC2, IL22RA1, DNAH10, ZEB2, PAXIP1, CACNA1E, ZFP28, RGS7, LIMK1, GRIK4, GLI1, TRIM58, IPO8, SAT2, SIAH3, NTM, COG3, MYB, ANKRD35, PGM1, MORC1, PPFIA2, ASTN1, ZNF682, ALPK1, OR2W3, HOXA4, SMARCA1, HOXA13, GATA6, POTEG, ADAMTS6, ATP1B3, C2orf66, TFIP11, PDGFRA, IVD, ZNF729, C6orf118, TRIM9, TRPS1, CGB1, MYH7, TUBA4A, MUC2, ARHGAP32, FGA, RBP3, HNF1A, TRAF2, HJURP, TMEM68, DGKB, CEBPE, SUFU, CTPS1, AFF3, MAN1A1, GGT1, GIPC3, PRND, PPP1R7, COL5A1, MAGI3, RIPK1, ZSWIM2, ZNF135, BPIFB1, NAV3, AREL1, ATOSB, PTPRM, TGFB1, KCNH2, PKP1, EPC1, HEPACAM, CD163, DCAF8L1, GPRC6A, IRF2BPL, OR10K1, FSCN1, CCDC178, STC1, PTH2, FAT4, DNAH9, C4orf33, CCNL2, SI, EPS8L3, ABCG8, HSPA12B, PFKFB2, PLCB2, TBR1, TNNC1, SPANXN4, GBP4, VWA3B, PDLIM1, ZKSCAN3, CSPG4, NNT, NBEA, MANSC1, RPTN, ENTREP2, PTPDC1, NEXMIF, ZBTB7C, UROC1, MAML2, HDAC9, TPTE, OR5H1, TRPA1, COL12A1, TRIM51, F13B, CDK15, REXO5, ZMIZ1, KLHL5, SLAMF8, SLC16A14, RIMS1, SIM1, MIDN, DACT1, ADRA1D, CYP2F1, NLRP7, WTAP, SORL1, MBTPS1, FRY, TREM1, ANXA11, PTGIS, SVOP, UTP20, SSX2IP, ERO1A, SLC35F3, MYH9, ATG4D, EP400, TP53, OR6C65, ING4, ERICH6B, PRSS41, VCAN, CRMP1, AGRN, GPAM, RIF1, SLC44A1, OSER1, CXorf66, RABGAP1, MPHOSPH8, SASH1, DNAH7, MSRB3, IL36A, MYT1L, SLC1A6, RHD, SIGLEC9, ZFR, SIGLEC8, SALL3, RBM23, DIXDC1, PRB4, H4C8, ADAMTS20, COL4A4, ITGA4, SLC26A3, AMMECR1L, KLK2, RHBDL3, KIF16B, RNLS, CHD9, EZR, PLXND1, KRT4, OR8K5, CALML5, KCNIP3, TDRD3, TAF1A, ARHGAP18, CNGA3, ENPP3, OR4N2, PCDHA1, BRSK2, STARD8, MYH6, NOS1, RRBP1, KLHL17, DNAJC10, SEMA5B, MDGA2, SAYSD1, MTOR, DSG4, TTN, ZIC5, KLK6, SEMG2, TADA3, CCDC102B, PRLR, ZNF560, MBOAT4, XDH, SEMA5A, ZNF474, ENTPD2, COL7A1, COA8, OR8K3, DPP4, PCBP2, PPM1F, TECTA, OR10C1, RCN1, CROCC2, ALX1, OR4C13, ZNF98, TMPRSS3, SYMPK, MPO, MCPH1, SERPINE3, GFRAL, GCNT1, ABCA13, IFI44, ACTN2, CTNNB1, DECR2, MROH9, SLC6A15, BRD8, PAFAH1B2, ESR1, PAX4, SLC8A3, PFKFB4, LRRTM4, PROSER1, DNAH8, MYCBP2, CAPN14, DCC, CABS1, SFXN4, LRRC34, SPTB, DCLRE1B, ELFN1, CCDC6, KCNJ3, OR10G8, HOOK3, KLHDC7A, DYNC1I1, H2BC5, MYO16, ITIH5, KCNJ1, GBP6, PGK2, EYS, FYB1, GBP1, LRFN5, XRN2, SERPINA12, ZFHX4, LGSN, TMEM88, LRRIQ1, KDM2B, KCNH5, COL19A1, MAP3K19, UBA6, CRTAM, BTF3L4, OPRM1, OTOF, FBN2, C1orf198, SMARCA5, GLUD2, DUSP4, RNASEH2A, MEF2C, PTGIR, PCDH8, MAPK8IP3, TAB1, SCN3A, FER1L6, LHFPL1, ARID5B, UCK2, LTBP1, TOMM70, NRBP2, ANKIB1, KANSL1, NES, DOP1B, CCT6A, PTK2, JCAD, HADHB, PCBP3, ADCY5, CLIP4, FBN3, BHLHE22, WASHC5, ARHGEF40, SLC6A16, KIF1A, ADAM32, TBC1D8B, GNA12, DSG3, MYBPH, IL33R, GOT1L1, BSG, SFI1, MUC16, DPYSL2, IGFN1, TENT4B, LINGO2, CACNA1C, COPS7A, FMNL1, ATP5MC3, TMEM31, WDFY4, CHRNA6, BSX, CFAP54, LRRC55, C12orf76, TNN, CD84, REXO1, CD99, TTYH1, COL4A1, COTL1, DGKG, ERBB4, LY6D, ZNF536, CWF19L1, SLCO2B1, TPH2, MCF2L, GRIN2B, MTFR1L, GDA, EDNRB, RBM48, PWWP3B, TMEM72, IRX4, ERG, MED13, COL6A5, LAMA1, PTPRT, WAPL, POTEC, HECA, MSR1, ONECUT2, STAB2, OR5H15, POTEM, CXCR5, NKAPL, TMEM232, LRRK2, NBAS, CHD7, PPP1R26, OR5T1, DEF8, SHPRH, PCDHGA2, SIRPB1, CTNND1, LAMP5, SRL, DMD, NCAM1, AICDA, FXYD4, DNAJC1, ZHX1-C8orf76, AXDND1, DHX36, HKDC1, BPIFB2, LBR, MAGEC2, ABCG4, CDH23, ISM2, CFTR, RBM15, GLP1R, ZNF648, BORA, THAP1, TMEM200A, DAAM2, KMT2D, TMEM108, PTH2R, HDAC4, PLEC, TBX20, PARD3B, DYNC2H1, ARHGEF11, LIPI, CARD8, CEP170, GSDMD, TPCN1, LRP1B, SLC4A4, PTAFR, PLCE1, INO80B, TYMS, FBXO6, EEA1, REG3G, REST, SLC17A5, ARHGEF17, DLK1, CTSE, PXDNL, NRG1, ENTPD4, SLAIN2, HNRNPC, ZNF492, PDZD8, SPAG17, TUBA3C, CDC40, HTR1D, RGPD4, SLC6A13, TAAR9, PIK3CA, DHRS9, ZNF804A, RSRC1, LILRB2, UFL1, COL4A2, TRABD2B, RAD9A, ADAM33, FHIP1B

Column: cd-21-0291_supplementary_table_1_suppst1.xlsx-BrMET019-2-HGNC_ID
Caption: Click here for additional data file
Genes (688): GDA, NUP210, FOXRED1, DNAH9, TRPC5, GDF10, VWA3B, GLUD2, KCNH2, MROH9, IVD, CNGA3, SLC22A25, ZFR, LHFPL1, ATOSB, PPM1F, B4GALNT3, MYO16, KIAA1671, RC3H2, PKP1, HRG, LRP1B, EYS, ZNF98, STAB2, MAGEC2, LY6D, RNLS, GPAM, GPRC6A, XIRP2, FMNL1, OR2W3, HDAC9, GREB1, LSR, HKDC1, ISLR2, SLC6A16, TREM1, CAPN9, MBTPS1, REXO1, HJURP, UFL1, MYCBP2, AICDA, MTFR1L, CTNNB1, ASTN1, SEL1L2, NRG1, KANSL1, ZNF865, RNFT2, LAMP5, ZNF841, RGPD4, SEMG2, UTP20, GABRG1, SMARCA5, KCNIP3, KCNH5, CIROZ, RCN1, PDLIM1, CYP2F1, HOXA4, H4C8, CDK15, DCHS1, PLEC, ATP5MC3, CABS1, WAPL, MANSC1, IFI44, ARHGEF11, POTEG, DNAJC10, CSPG4, WDFY4, RSRC1, GIPC3, ALX1, DACT1, CCT6A, CAPN14, MYRIP, KLRG1, ZNF135, FEZF1, POLR1A, NFATC1, IRF2BPL, PGM1, CEP57L1, KCNJ1, CHD9, KIF16B, ZIC5, SLAIN2, RECQL4, ADCY5, SEMA5A, CROCC2, PRKAG2, C1orf198, POTEM, ADAMTS6, PCDHGA2, TTYH1, C12orf76, PAXBP1, ZSWIM3, SRRM4, ZKSCAN3, IPO8, VCAN, AHNAK2, DOP1B, UROC1, GNA12, ONECUT2, MORC1, LCT, FBXO6, ADAM19, GJA3, SFXN4, KMT2D, FYB1, MCF2L, DNAI4, CTPS1, WASHC5, ARHGAP18, CCDC102B, PLCB2, ABCG8, SVOP, GLP1R, OR5T1, MYB, ANKIB1, SUCO, PTPRS, SLC35F3, RIMS1, OR5H1, CLTCL1, NLRP7, STRN, CHRNA6, LRFN5, TRPS1, FN1, TAAR9, PRSS41, API5, CNTN1, TRPC3, ELF2, CD163, KLHL17, VIPR2, ST8SIA3, AAK1, AGRN, NEK3, SASH1, OR11H6, TPTE, ERG, HTR5A, TXNRD3, PODNL1, INPP4B, OR6Q1, GRIK4, JCAD, PTGIS, KDM2B, WDR49, SLC22A12, ING4, COG3, RIPK1, FER1L6, PROSER1, FXYD4, MYH6, ARHGEF40, GPR137C, MID2, GPC2, CEP170, SAG, HSPA12B, POTEC, PCDH15, ENTREP2, DUSP4, OR10C1, GSDMD, RPTN, ZSWIM2, SCN8A, GRIN2B, ALPK1, DCLRE1B, OR10K1, DLX3, ATM, ABCG4, BSG, COA8, SLC44A1, SLC4A4, ZHX1-C8orf76, TAF1A, AXDND1, GBP1, HNRNPC, SYCP1, SCN2A, F11R, HECA, NALCN, NNT, DLK1, CRMP1, SCN3A, PKNOX2, BRD8, NAV3, TENT4B, MCPH1, PAXIP1, FAM135B, DMD, ITIH5, ZSCAN4, SIRPB1, FBXO46, SLC6A15, TTC6, NBAS, CCDC6, ARHGAP32, TMEM72, ATG4D, DENND1B, COPS7A, MMP16, PTH2R, SFI1, HNF1A, GPR83, ZNF474, TADA3, MUC4, ERO1A, C4orf33, MYT1L, GCNT1, PFKFB2, DPYSL2, RGS7, MAML2, ZMIZ1, OVCH2, BTF3L4, FNBP1, FSCN1, PFKFB4, KIF18B, PIK3AP1, SAYSD1, LAMA1, RHD, TMEM88, DNAH10, DNAJC1, PGGHG, NRAP, HADHB, SRL, GATA6, TGFB1, STC1, ZNF729, RIMKLB, HEPACAM, CREBBP, OR4C46, CDH20, DCC, ERBB4, PPFIA2, FBXO31, CNTNAP5, SCN1A, HJV, SLC8A3, L3MBTL3, RAD9A, MOCS3, DGKG, ANXA11, TMEM31, MYH9, PLCZ1, PRAMEF11, OR5H15, RBM48, SPAG17, MPO, HOXA13, KRT4, SREK1, USP6, FDPS, DYNC1I1, LINGO2, CLIP4, DHX36, TBC1D8B, SLC16A14, RNF133, EDNRB, LRRTM4, TRIM51, LRRC34, DPP4, OR5AS1, ZFP28, TRIM58, TNRC6C, KLK2, IL5RA, LGSN, ZNF560, TMEM108, ADRA1D, PCLO, PTPRM, LTBP1, COL7A1, CGB1, SIGLEC9, SMARCA1, PCBP3, FAM171B, ESR1, MYBPC1, CEBPE, ARHGEF17, C6orf118, PGK2, LILRB2, PACRG, CCNL2, COL4A4, SLC6A13, GLYAT, ARFGEF3, PTAFR, TECTA, PPP1R7, RIF1, EP400, PPP1R26, SALL3, RSAD1, OR6K3, PXDNL, PIK3CD, CAPS2, KLHL5, NOS1, TPCN1, NCAM1, ADAM33, RHBDL3, CALHM4, SPTB, GOT1L1, FAT4, TM9SF2, KLHL33, CFAP46, PCDHA1, MBP, COL6A5, ENPP3, MYH7, AKAP6, DAAM2, RRBP1, STARD8, REG3G, ZNF536, SIM1, TYMS, UBA6, HDAC4, REXO5, SCN5A, SERPINE3, TMPRSS3, OSER1, TFIP11, ABCA13, COL4A2, MAGI3, BPIFB2, TTN, AMMECR1L, CTSE, KDM4B, REST, FGA, RBM23, CXCR5, IL36A, MUC16, SHPRH, AFF3, NKAPL, REEP5, CARD8, EEA1, OTOF, TNFRSF11A, ENTPD4, XDH, KIF1A, PLXND1, MMP26, ZNF217, MUC19, SLC9B2, COTL1, EPHA8, EZR, MAP2, MAN1A1, PDGFRA, ATRX, SIAH3, CTNND1, OR8K5, EPHB2, UBE4B, IL17RA, TNN, COL19A1, DECR2, CDH23, FBN2, TOMM70, NOC3L, PADI1, MEF2C, LRTM3, CCDC178, KLHDC7A, MIDN, MRGPRF, NSMAF, ST6GALNAC3, SUFU, KCNJ3, MBOAT4, DSG3, GFRAL, COL12A1, C2orf66, SEMA5B, RABGAP1, MYH8, ZNF653, PRND, XRN2, KANK4, SBSPON, ERICH6B, GPR78, CRTAM, PCDH8, KIR3DL1, SIGLEC8, CDC40, NEXMIF, LIPI, EPS8L3, CACNA1E, SYMPK, WTAP, PLXNA2, LIMK1, CXorf66, CFAP47, MSR1, ELFN1, SFRP1, SUPV3L1, GGT1, ENTPD2, H2BC5, KRTAP10-5, SAGE1, DSG4, PHC3, BRSK2, ZEB2, CACNA1C, CCDC141, CBLIF, DHRS9, ACTN2, OR4N2, FMN2, DMAC2L, BORA, ZNF492, RBM15, MAST3, TRAF2, AREL1, CFTR, NRBP2, OR8K3, ROCK1, MACC1, PTK2, RUNX3, NLRP2, BSX, HOOK3, KCNH3, DIXDC1, MUC5B, ADAM7, UCK2, NTRK1, SLC1A6, PRB4, ADAMTS20, TMEM68, ARID5B, SORL1, SLCO2B1, SVOPL, FRY, GBP6, SLC26A3, QSOX1, PTPDC1, TFDP1, LRRK2, PARD3B, LRRIQ1, SLAMF8, PTPRT, PRLR, MPHOSPH8, PIK3CA, GBP4, POU3F3, ZNF804A, SAMD5, TRPA1, CALML5, MYBPH, PLCE1, CCDC15, ATP1B3, TRPM8, CHD7, HTR1D, MDGA2, ARHGEF33, BPIFB1, TP53, TRIM9, MAPK8IP3, ANKRD35, IL33R, SI, CD84, PWWP3B, ZBTB7C, MAP3K19, PDE10A, TDRD3, SSX2IP, TRABD2B, PAX4, NES, MSRB3, MAGEB6, DRP2, PCBP2, PTGIR, CWF19L1, PDZD8, CFAP54, TAB1, AMBRA1, ISM2, OR10G8, MAP3K20, PTH2, CD99, COL5A1, GJB5, THAP1, MED13, RBP3, DGKB, LBR, COL11A1, DEF8, BHLHE22, TBR1, PARP4, TMEM200A, FBN3, IRX4, IL22RA1, TMEM232, OR4C13, ZNF648, F13B, MUC2, HCRTR2, ADAM32, DNAH7, RELN, UNC80, NBEA, TBP, OPRM1, ZFHX4, SERPINA12, OR8H2, ITGA4, DNAH8, SAT2, DYNC2H1, NTM, TONSL, TTK, EPC1, IQGAP2, AHRR, MTOR, LRRC55, INO80B, ERICH3, GLI1, OR6C65, PAFAH1B2, OR5D18, OTOG, DCAF8L1, SPANXN4, TUBA3C, IGFN1, TNNC1, COL4A1, ROBO4, FHIP1B, TUBA4A, ZNF682, TBX20, DAGLA, KLK6, MROH2B, SLC17A5, POM121L2, RNASEH2A, TPH2

Column: cd-21-0291_supplementary_table_1_suppst1.xlsx-BrMET019-3-SYMBOL
Caption: Click here for additional data file
Genes (684): CD84, NEXMIF, HECA, MYH7, PARP4, NRG1, FBXO31, HEPACAM, FAT4, PCBP2, ZFHX4, TUBA4A, KMT2D, SYCP1, API5, PODNL1, DLK1, DOP1B, CTPS1, LAMP5, PCDH11X, WAPL, UROC1, LRP1B, TAB1, REXO1, ZNF648, DSG4, UFL1, OR8K5, AMBRA1, EYS, UNC80, RC3H2, DAGLA, ATRX, ENTPD4, NOC3L, SVOP, PLCB2, NOS1, KRT4, NFATC1, SEMA5B, GPAM, SLC35F3, PTPRT, EPHA8, LRTM3, MSRB3, ING4, ZNF682, DNAH10, SUCO, ABCG4, PACRG, EZR, MYB, AMMECR1L, TAAR9, DENND1B, SMARCA5, ERBB4, RBM48, VIPR2, DCLRE1B, KIF1A, CTNNB1, OR8K3, ADAM19, DRP2, FGA, TPTE, ZHX1-C8orf76, CDH20, ANXA11, LHFPL1, FXYD4, RIMKLB, EEA1, CCDC6, TNN, HKDC1, PTPRM, LGSN, H2BC5, HOXA13, RNASEH2A, BRD8, PRKAG2, GJA3, TRIM51, POTEC, KLHL17, ENPP3, CD99, ZNF474, HTR5A, THAP1, CCT6A, TTN, OR4C13, EP400, PTGIS, MSR1, SLC17A5, ITPR3, LINGO2, KIR3DL1, IL17RA, MED13, COG3, FBN3, WASHC5, GIPC3, CLTCL1, GRIK4, MAP3K20, KIAA1671, KCNH5, OR5H1, TMEM31, SFXN4, PRB4, ZMIZ1, TTK, KCNJ1, ARHGAP32, PCDH8, TRIM58, MYBPH, ARHGEF17, TREM1, CSPG4, PAX4, KCNIP3, ISM2, MUC19, ELFN1, FER1L6, KLHDC7A, RSAD1, GNA12, RAD9A, GBP1, ISLR2, CCDC141, TMPRSS3, CNTNAP5, QSOX1, MACC1, PARD3B, MAGEC2, RBM15, TBX20, SFRP1, POU3F3, ZNF804A, MTFR1L, DECR2, ALX1, ADAM33, OR5AS1, EDNRB, PADI1, IGFN1, PTPDC1, OTOG, ST6GALNAC3, SYMPK, FDPS, PPFIA2, COL6A5, GRIN2B, ERO1A, HJURP, SAGE1, ST8SIA3, ZNF536, ZFR, OR8H2, CCDC15, TMEM88, KRTAP10-5, SIAH3, CDK15, FHIP1B, IL22RA1, SHPRH, ADCY5, FBXO6, TDRD3, DHRS9, MIDN, SVOPL, PIK3AP1, DNAH9, NTRK1, SLC1A6, STAB2, CAPS2, F11R, TRIM9, MYBPC1, SCN5A, SPAG17, TMEM232, NAV3, TAF1A, CARD8, BHLHE22, TBR1, MAST3, SLC22A25, FAM171B, SPANXN4, MYH6, RGS7, PCBP3, MYRIP, TMEM68, PFKFB2, NLRP2, RIMS1, ZNF653, DEF8, GPR83, GFRAL, GPR137C, KCNH2, XRN2, PRLR, VWA3B, IVD, SIM1, STC1, LRRC55, ESR1, CAPN14, OPRM1, STRN, RBP3, LEPR, HNRNPC, AREL1, NSMAF, XDH, KDM4B, FSCN1, LBR, KCNJ3, DGKG, SLC6A16, TRPC5, SBSPON, KANSL1, TNFRSF11A, ATOSB, MCF2L, GPRC6A, GLP1R, MBP, USP6, SI, FRY, PTH2R, ARHGEF11, NNT, FN1, ZNF729, SLAIN2, PPM1F, SEMG2, PCLO, OR2W3, SCN8A, RECQL4, SRL, CWF19L1, CALML5, EPS8L3, KLRG1, CFAP46, PTGIR, CREBBP, ZNF135, TRPS1, BTF3L4, PXDNL, ERCC6L, TM9SF2, TRPA1, GLUD2, AFF3, RHBDL3, LIMK1, ZIC5, DLX3, SLAMF8, KLHL33, LRRIQ1, RABGAP1, MRGPRF, JCAD, SORL1, COL19A1, IL36A, DYNC2H1, BSX, ARHGEF33, MAP3K19, ASTN1, REST, ANKIB1, COL11A1, AGRN, REEP5, CACNA1E, MPHOSPH8, COL4A2, ZFP28, NBAS, NLRP7, HNF1A, SAG, ARID5B, HSPA12B, KIF16B, NEK3, RNFT2, CEP170, FNBP1, FMNL1, FYB1, PGK2, SLCO2B1, DCHS1, IFI44, CNTN1, COA8, PAXBP1, PDGFRA, MUC4, SLC44A1, GDA, CEP57L1, TRPC3, ACTN2, PLXNA2, DNAJC10, NUP210, SCN1A, HOOK3, TRPM8, SCN2A, OR6Q1, CHD9, LRRC34, POM121L2, INPP4B, MMP16, TMEM200A, FEZF1, EPC1, OR4N2, PGM1, SREK1, WTAP, SSX2IP, TFIP11, SLC16A14, EPHB2, REXO5, RNLS, TXNRD3, IRF2BPL, F13B, DMD, HDAC9, PDLIM1, OR5T1, TGFB1, ZEB2, MUC16, SLC6A15, COL7A1, SLC8A3, CNGA3, SMARCA1, MAPK8IP3, PLCE1, MORC1, CHD7, POLR1A, PKNOX2, MEF2C, GPC2, ANKRD35, GJB5, OR6K3, PPP1R7, PIK3CA, CFAP47, AHRR, FAM135B, DNAJC1, MID2, AXDND1, PTH2, ITGA4, COL4A4, CIROZ, TMEM108, HTR1D, SPTB, KDM2B, ADRA1D, PRAMEF11, ELF2, DCAF8L1, CHRNA6, PRSS41, ROCK1, NRAP, SLC4A4, ALPK1, SEL1L2, LAMA1, PCDH15, TNNC1, LTBP1, AICDA, DAAM2, TYMS, MPO, DHX36, RCN1, XIRP2, HCRTR2, PLCZ1, OTOF, LY6D, ZNF841, ERG, NES, ZNF217, ADAMTS20, PFKFB4, PAXIP1, PLXND1, CXorf66, MROH2B, MIB1, DNAH7, MAML2, SAT2, DACT1, PWWP3B, SLC6A13, FAM47C, GDF10, MBOAT4, RELN, RHD, CRTAM, MBTPS1, PCDHGA2, IRX4, ABCG8, BORA, LRRTM4, RPTN, TNRC6C, PIK3CD, SCN3A, IQGAP2, PROSER1, TECTA, DNAH8, NRBP2, MYCBP2, SASH1, ZSCAN4, CAPN9, TTC6, GLI1, MYT1L, CSNK1A1, CACNA1C, MAGEB6, GOT1L1, TADA3, SLC9B2, ZSWIM3, RBM23, SAYSD1, BSG, GPR78, FBN2, SUFU, TTYH1, GSDMD, DCC, ATP5MC3, INO80B, ZNF98, MAN1A1, KIF18B, PDE10A, ONECUT2, TRABD2B, CALHM4, VCAN, MCPH1, L3MBTL3, KLK2, COL5A1, ARHGAP18, NALCN, ROBO4, C6orf118, TUBA3C, TP53, MYH9, ZNF865, CDH23, SEMA5A, MYO16, TBC1D8B, PPP1R26, CFTR, COL4A1, ABCA13, MDGA2, DUSP4, CDC40, B4GALNT3, ZNF560, IL5RA, OR5D18, SLC26A3, KLHL5, OVCH2, H4C8, CTNND1, ATM, TMEM72, SALL3, GREB1, KLK6, DYNC1I1, PLEC, CCNL2, CXCR5, TONSL, ARFGEF3, ZNF492, ADAMTS6, C1orf198, FMN2, LCT, MAP2, PDZD8, LRRK2, IL33R, BPIFB2, SRRM4, CRMP1, TPCN1, CYP2F1, MUC2, UBA6, UCK2, DPP4, CGB1, COTL1, GLYAT, LSR, WDR49, ATG4D, TOMM70, DNAI4, ATP1B3, OR5H15, CFAP54, OR10K1, NCAM1, LILRB2, SERPINE3, IPO8, AAK1, PGGHG, NKAPL, PTPRS, SLC22A12, POTEG, CLIP4, GBP6, OR4C46, SIGLEC9, PTAFR, SIRPB1, TRAF2, PRND, ENTPD2, MROH9, DIXDC1, ADAM32, ERICH3, FOXRED1, NTM, RRBP1, GCNT1, SERPINA12, SIGLEC8, ITIH5, TPH2, POTEM, HDAC4, MAGI3, CCDC178, DPYSL2, REG3G, DSG3, MTOR, CROCC2, HRG, UBE4B, MANSC1, MYH8, GGT1, KANK4, PAFAH1B2, KCNH3, MOCS3, MUC5B, C12orf76, AKAP6, RIF1, PCDHA1, OR6C65, GABRG1, OR10G8, SUPV3L1, HOXA4, CEBPE, RNF133, LIPI, ADAM7, PTK2, LRFN5, CD163, BRSK2, HJV, RIPK1, SAMD5, WDFY4, PHC3, SFI1, C2orf66, CCDC102B, GBP4, ZSWIM2, COPS7A, ZBTB7C, ZKSCAN3, STARD8, ERICH6B, NBEA, DGKB, OR11H6, UTP20, CABS1, TENT4B, DMAC2L, RSRC1, C4orf33, GATA6, OSER1, BPIFB1, RUNX3, TFDP1, CTSE, COL12A1
